Paper: PMC3408847 (part 1 of 3)
Source: Rummagene, which extracts columns of genes from supplementary tables. Genes are given as human symbols even where the study used another organism, and not in the table's order.

Column: NIHMS383718-supplement-14.xlsx-GWAS_VirHost-HGNC_Symbol
Caption: intersections of VirHost with GWAS or SCNA-DEL genes also showed enrichment for cancer genes (**Supplementary Table 12**)
Genes (57): MBIP SEC62 SP100 DIP2B RPS25 PSMA7 XPO1 TAP2 KIF23 PEX14 DAXX RTP5 STRN4 ATXN2 AKAP12 TFCP2 DDX6 ZGPAT NFYA TAP1 OTX1 IGF2BP1 TRAFD1 SLC27A1 MAFF IGF2R FAM161A RING1 ABCF1 LRPPRC BAK1 NDFIP1 ARHGAP35 GGT7 CCNE1 RACGAP1 NSMCE4A PSMA4 MYC VPS11 RUNX1 MAGED1 USHBP1 BIK SLC1A5 VARS1 TRIM27 PIGU REL HDLBP NR5A2 LNPK PSMB8 CCHCR1 NOTCH2 ITCH DMRT3

Column: NIHMS383718-supplement-14.xlsx-SCNA_del_VirHost-HGNC_Symbol
Caption: intersections of VirHost with GWAS or SCNA-DEL genes also showed enrichment for cancer genes (**Supplementary Table 12**)
Genes (106): TP53 PRDM1 LAMP1 PDLIM4 E2F6 SDCBP HSPA4 LOX EXPH5 CA8 PSMC1 ITFG1 ESYT2 TM9SF1 RB1 DNAJC11 MFAP1 HSD17B4 PSMD13 CANX SCCPDH TSPYL1 PSME1 DDX24 CEP170 IRF1 RBL2 SOX11 BAG5 STRIP1 RMDN3 PDIA3 DYNC1H1 RAB5C ACBD3 PTDSS2 CCNDBP1 ZRANB2 BCAS2 C14orf93 PPP1R13B ERG NCOA2 RNH1 HDLBP NEFL P4HA2 CNP CAVIN1 RTP5 TBL2 TMEM126A SRP9 SFN GAS6 TFDP1 PJA2 SRP19 STAT5A LRP10 PBK MYBL1 PLXNB2 EHD2 NAALADL2 WWOX PTPN21 TNFRSF10B BIN3 ATP1A1 SEC63 STAT3 FAT1 MAML1 ASPH CLU MED4 MMP14 CAPN3 CRX VPS35 SIPA1L2 CTTNBP2NL RAP1A ZNF219 SIAH1 ZBED1 UBE3A PSMB5 ZBTB16 TMEM120A TRAM1 TMEM87A ATAD1 MKRN3 SNX3 EXOC8 ZW10 VPS39 DNAJC7 GARIN6 CEP57L1 AP2A2 ARHGAP35 TOLLIP TTC12

Column: NIHMS383718-supplement-14.xlsx-SCNA_amp_VirHost-HGNC_Symbol
Caption: intersections of VirHost with GWAS or SCNA-DEL genes also showed enrichment for cancer genes (**Supplementary Table 12**)
Genes (81): UBR5 LNX2 PAK4 LGALS14 AKAP10 SARS2 ELK3 EGFR PRPF31 SDF4 CDK4 ATP2B4 NOXA1 ZBED8L IGF2BP2 COPA PAK2 ATP13A3 PON2 JUN CD44 NSD1 WRNIP1 MBIP MYOZ1 ELF1 TP73 TOR4A FARS2 TFRC PSMD12 HPCAL4 GATA6 FAM8A1 SEC16A CAP2 GPAA1 AP2M1 SENP2 POLR1C USF1 SAP30BP MXRA8 LENG1 FAF2 BCL6 CARD9 EMD HM13 MBOAT7 HES1 PSMC4 TBC1D7 LMO2 CCNE1 ZNF250 E2F3 MTUS2 EHF KPNA2 FNDC3B LAMP1 RPS24 TFAP2A PAF1 MYC ATAD3A SMCO1 ISG15 SEC62 CDKAL1 ZGPAT YIPF3 TIMM50 UBL4A TXNDC5 PDLIM7 ALG5 RPL21 FAM50B VAMP7

Column: NIHMS383718-supplement-17.xlsx-Tandome-Entrez_gene_symbol
Genes (665): EIF4A1 LTF UCHL1 PTGES3 RPS20 RPL36 KRT81 RAB1B RPS19 KRT33B RPL7 HMGA1 HNRNPUL1 RPL38 LYZ DDX17 GNAO1 RPLP2 RPS15A KRT10 TFG HNRNPUL2 DDX1 CCT7 RPL23 ILF3 DSG1 CCAR1 HNRNPM ILF2 KRT82 H4C4 RAB8B DDX5 PLEC NFIL3 SNRPA1 SPRR2F SULT1C2 FAU HSP90AA1 NSF RPL4 ACTB YWHAG DDX10 TM9SF4 MDH2 DDX21 CORO1C KIF14 RPL23A RAB4B BCLAF1 PSMD2 RAB4A HSPE1 RAB7A KRT7 PA2G4 RUVBL1 HNRNPC KRT38 GTF2I SCRIB RAC3 SCYL2 PTS YWHAZ DOCK10 TUBA3C ASAP2 RAB3B H4C5 RPRD2 HSPA2 RPS29 ACTN2 PIP GNAT1 TUBA3E H1-5 KRT83 GAPDH SPRR2G MATR3 PRPS2 VCP H2BC11 RPL26 KRT86 KPLCE S100A9 MVP RTCB SNRPB2 UBA1 SPRR2A TUBA1B KRT16 KDM8 BCL7C DCD KRT36 H2AC14 LRP1 PABPC1L EEF1A1 MAP1B TXN POTEJ CTTN RAB14 RAC1 PTGR1 SMNDC1 RBM17 YBX1 H2AC17 GNAI1 SPRR2D RPS25 USP13 LOC100507703 OTUD4 H2BC15 RAD23B H2BC12 KRT6C FUS RPS26 PC POTEE SMARCD1 RIC8B CLTC SLC25A4 HNRNPH3 SRSF3 HSPD1 SYNCRIP AMY2A KRT34 PRPS1 H4C2 ACACA H4C9 FLNA LCN1 H2AC11 DHX15 RAN EEF1D KRT84 SBSN H4C8 H4C14 BASP1 SUB1 RPL17 GGCT HNRNPA3 SNRNP200 KRT28 GART SNRNP70 KRT5 KRT77 CFL1 TUBA4A RAB3A KIF26A SERPINH1 FAM135B KHSRP RAB1A CUL1 SF3A3 LGALS1 PRKDC FABP5 H2AC13 STK38L MYL12A CALD1 RPN1 RAB10 TUBAL3 APLN H2AC16 DSC3 KRT13 SMARCB1 DMD TUBA3D SF3B3 SRSF9 KRT17 TUBB8 LDHA AMY1B CDK1 PRDX4 CD55 KRT27 HLA-B URI1 ARF5 TUBB4B TAF15 CFL2 KRT26 NME2 SLC25A5 GBP1 RCC1 MYL12B ACTBL2 NEFH KRT20 RPL6 KRT6B MUCL1 SNRPD3 EEF2 ALDOA SPTAN1 USP8 SMARCA4 KRT76 DPF2 AZGP1 MAP3K7 H4C11 KIF11 RPL8 THRAP3 PRDX6 SMARCA2 LETM1 LTBP1 ATXN2L CALM2 H2AC20 KRT222 ANXA1 RHOG DNAJA2 RPL19 ADAR MYH4 KIF21A TUBB3 GOLGA3 SF3B1 RPS8 PRPS1L1 NME1 RPS17 ARF4 TXNDC5 RBM10 KRT14 PHB1 VIM GNAT3 SF3A1 PABPC1 HBB CAPZA1 KRT78 RAD51AP2 PKP1 FOLH1 PRPSAP1 MCCC2 UBAP2L PRSS3 PFN1 TCP1 H2BC3 RPS12 HNRNPAB KRT3 KCTD5 STRAP RAB8A CAD DDX3Y H4C16 DSC1 H2BC9 KPRP CYB5R3 RPS16 S100A7A NUP93 TRIM21 H2AC15 ARF3 DBN1 TUBB1 CTNNB1 SHROOM3 EEF1A2 KRT72 H2BC14 TOP1 H2AC25 ATP5F1B GNAS RPL27 BCL7A RBM6 MYO6 TTN H2BC26 PDHB COL1A1 SQSTM1 C1QBP PTBP1 ZNF407 RBMXL2 MYL6 TUBB6 FLNB ALPI SKP1 TUBB2A HNRNPDL ACTL6B H2AC18 RAB35 KRT18 SNRPA RPL27A DDX4 PRAG1 UBC KRT12 SF3B2 RAB37 CDSN RPL12 SFPQ ENO1 CCT4 RPL24 H1-2 ACTC1 TRIB1 HNRNPH2 SNRPE SAFB ZNF326 RAC2 VDAC1 RPL11 HSPA8 RIOK1 RBMX H2AC19 TRIR SLC25A6 MUC19 TMED9 DOCK4 SRSF1 FLNC HNRNPCL1 FLG2 KRT8 HNRNPF HSPA5 HNRNPK APOD ACTN3 TPM3 ACACB RPL7A RPS3 ACTN4 H1-4 PHGDH NME1-NME2 KRT31 SF3B4 VDAC3 HUWE1 TEKT2 GFAP H2BC17 SF3B5 PCBP2 EIF4A2 RPLP0 BLMH PCCA H2BC21 ARHGEF17 CKAP4 LGALS7 RPL22 RAB13 NAPA ATP5F1A HNRNPR H2BC1 VDAC2 RPS23 FUBP1 H4C6 CALM1 CALM3 H2AC7 HNRNPA2B1 H4C12 CTSD LMNA STK38 ARF1 JUP HIP1 AHCY CAPRIN1 H4C1 HADHA H4C3 MYH9 KRT33A DDX3X PDIA6 SMARCC1 GPS1 CSTA HSPA1L ALPG H2AX VPS13D SAFB2 SMARCC2 KRT1 CD59 KRT71 TPM4 MYL9 CALML3 GNB2 KRT24 S100A7 TRIM28 IRAG2 PCBP3 CCT2 EIF4B TARDBP RBMXL1 KRT40 HSPA6 KRT4 RBMXL3 DHX9 RPL18 CCDC87 HNRNPL H2AC21 SLPI UBB SSR1 H2AZ1 ALPP KRT85 LARP1 LGALS7B HNRNPH1 H2AZ2 G3BP1 IVNS1ABP KRT32 H4C13 RPS4X TUBA1A KRT80 LIMA1 PKLR SPRR2B LCP1 PRPF31 H2AC1 HADHB PCCB RAB12 GRN RPL14 PHF5A SPINDOC PABPC3 SMARCE1 ENO3 ALB RPL13 H2BC13 PPIA KRT37 HSP90B1 DSP KRT75 YWHAE HLA-C PABPC5 RPS3A TPM1 RAB39B RPS14 ENO2 AHNAK CAT HNRNPA1 SPRR2E WDR77 SPTBN1 HSPA9 RAB30 H2AJ ARG1 KRT73 TUBB2B UBA52 TGM3 NUFIP2 H2AC6 GNAI3 YWHAB PRDX2 KRT6A EEF1G TUBB RAB3D MYL6B HSPE1-MOB4 ERH PCBP1 CALU ACTG2 RPL30 PFKFB3 SYNE2 KRT19 ARID1A RAB15 HSPA1A CALML5 SPRR1B NONO RPS11 PDE4D RBM14 TPM2 SLC16A1 KRT25 AMY1C RALY KRT2 CHERP HSP90AB1 HSPB1 PLCB3 RPS15 WNK1 TUFM HSPH1 FBXO31 RPL35A SERPINB12 VIRMA PRPSAP2 PABPC4 GNAI2 AMY2B EWSR1 H2AC8 S100A8 SNRPB PPIB BCL7B RPL26L1 ACTN1 HSPA1B RCN1 NAALAD2 KRT35 TSLIG3A AKAP8 GNG12 IBA57 RAB43 U2SURP SNRPN CCT8 RAB3C RPS18 H2BC5 RPSA CLNS1A H2AC4 THBS1 RPS27A TIPARP POTEF YBX3 GRPEL1 SH3TC2 PRDX1 RPS28 TCEANC MAP1A ACTG1 ACTL6A FAM120A RPS2 AGFG1 RPL10A GNAL GNAT2 RPS9 SPRR1A AMY1A HLA-A RAD23A TUBA8 POTEI RPS10 HNRNPD RPL18A H2AC12 CHCHD2 KRT74 MAD2L1 PRMT5 SORBS2 H4C15 NUCLEOLIN ANKRD12 H1-3 HRNR HNRNPA1L2 ACTA2 SLC25A3 KRT9 HNRNPU ANXA2 CASP14 KRT15 INSR USP11 FLRT1 ACTA1 RPS6 PKM KRT79 SNRPD1 TUBA1C TPI1 H2BC18

Column: NIHMS383718-supplement-10.xlsx-Cosmic_classic_annotation-HGNC_Symbol
Caption: of 107 high-confidence causal human cancer genes in the COSMIC Classic (CC) gene set24 (**Supplementary Table 8**)
Genes (106): JAK3 ATRX BRCA2 MLH1 CDC73 FLT3 PTCH1 NOTCH2 PAX5 NF1 SRC AMER1 IL7R TET2 MEN1 EML4 CREBBP SUFU CTNNA1 MYD88 NTRK3 CYLD EGFR GNA11 KRAS IDH2 MPL PRDM1 HRAS SMO PTPN11 CEBPA GNAQ SMARCB1 BRCA1 EP300 GATA2 CSF1R MSH6 ASXL1 TNFAIP3 GNAS PHOX2B CDH1 PTEN ARID1A ACVR1B APC HNF1A CRLF2 ABL1 ALK VHL SF3B1 CTNNB1 SMARCA4 SMAD4 PRKAR1A FOXL2 STK11 IKZF1 MAP2K4 WT1 JAK2 JAK1 CDKN2A BRAF PDGFRA NF2 NOTCH1 KMT2C RET BAP1 PBRM1 NPM1 MED12 FGFR2 FGFR1 NRAS PIK3CA CARD11 RB1 AKT1 FBXW7 ERG SETD2 KDR GATA3 CBL PIK3R1 DAXX GATA1 FGFR3 ATM DNMT3A MET EZH2 RUNX1 IDH1 KIT TP53 MSH2 PPP2R1A ERBB2 TSHR SOCS1

Column: NIHMS383718-supplement-18.xlsx-Y2H_PRS-Entrez_GeneSymbol
Genes (45): TAX1BP3 RABAC1 FBXW7 GPS2 TYK2 PPP2CA TEAD1 BRCA1 RCN2 TGM2 PKM SERTAD1 BAK1 ZMYND11 CTBP1 UBE3A GTF2B RACK1 KIN MCM7 TBP RPA2 BUB1 CDKN1A RBL1 TP53 PML PSMC3 STAT1 SRPK1 KPNA2 PTPN3 KAT2A SRSF1 EBNA1BP2 TSC2 PPP2R1A TP73 RB1 MED28 XRCC1 POU5F1 JUN DNAJA3 FADD

Column: NIHMS383718-supplement-18.xlsx-TAP_PRS-Entrez_GeneSymbol
Genes (64): FOXM1 CDKN1A GTF2B PPP2CA PSMC1 KIN EP300 MCM7 TSC2 TP73 BRCA1 BAK1 USP7 EBNA1BP2 FBXW7 CCNE1 SIVA1 SP1 SERTAD1 RB1 XRCC1 JUN TEAD1 TYK2 PTPN3 CCNA2 TERF2 RPA2 FBLN1 UBR4 IRS1 HDAC1 TP53 KAT2B KPNA1 GIPC1 CREBBP CSNK2A2 UBE3A DLG1 TBP TAF1 ATP6V0A1 DNAJA3 TAX1BP3 MYC TGM2 BUB1 RCN2 CHD4 GPS2 FADD POLA1 RBL1 GOPC E2F1 ZYX KPNA2 RPA1 ITCH POU5F1 PPP2R1A MAGI1 IRF1

Column: NIHMS383718-supplement-5.xlsx-Targeted_untargeted-Human_Gene_Symbol
Caption: in our current binary map of the human interactome network (HI-2)11 (Fig. 1c and **Supplementary Table 3**)
Genes (172): TRAF4 LMO3 BYSL FBXL18 RASD1 PSMF1 USHBP1 GLYCTK BEND7 SGTA MEOX2 KLHL12 PRTFDC1 RIMS3 FAM50B KHDRBS2 HNRNPK HPCAL4 AP2B1 CAPN3 PDE4DIP THRA PAK2 PRKAA2 GEM GSTA4 RFC5 AMOTL2 SIAH1 TFCP2 KDM1A MTUS2 SAP30BP MID2 TRAF1 COPB1 GATAD2B CBY2 CCDC14 SCNM1 IMPA1 MCM7 ZNF408 SH3GLB2 ZNF417 SDCBP2 MBIP EXOC5 TAF9 PBK SRPK2 ZC2HC1C IHO1 GYS1 RBMX PTBP1 GARIN6 TFG EMILIN1 FUBP3 CCNDBP1 MIPOL1 PARVG USP2 PRKAB2 WDR5 MKRN3 USF1 UBE2I IKZF3 MYOZ1 DVL2 LAMTOR3 ZBED1 WWP2 CEP76 CALCOCO2 CARD9 SSX2IP CLK2 ZBTB35 ZBTB25 UBQLN1 SP100 TASOR2 JAKMIP2 DEUP1 TRIM27 CLEC7A MDFI C1orf50 ISCU MAX PSMB10 SFN FATE1 ZNF581 PRKAA1 LNX1 TP53 TSR2 MRFAP1L1 AKAP10 TXNDC5 POLE4 ZMYND10 NATD1 L3MBTL2 BANP GTPBP10 BIK CATSPER1 POLR1C OPTN TFIP11 CCDC33 ZNF250 DNAJA3 CEP44 CEP57L1 MAGED1 PNMA1 CCDC120 CREB3 NTAQ1 SPAG5 NRF1 RBMY1F MED4 HDAC7 RING1 L3MBTL3 PSME3 TCHP BAK1 RAB3IP OTX1 RPL9 PPP1R18 MAGEA1 HOMER3 PHC2 RARA KPNA3 MORN3 TFAP4 CCT3 HSD17B14 CTBP2 CRX GOLGA2 ZGPAT RBPMS IP6K2 FAM124A COIL PEF1 HGS CEP70 SFI1 GMCL1 KASH5 LZTS2 GPRASP2 NECAB2 TAX1BP1 TEAD4 ZBTB16 CDC23 NDC80 GPANK1 EXOC8

Column: NIHMS383718-supplement-11.xlsx-VirHost_dataset-HGNC_Symbol
Caption: 13. The resulting stringent candidate set of 947 host target genes (the “VirHost” set; **Supplementary Table 9**)
Genes (941): PSMC1 NHERF2 TRPV2 FBXL18 HACD3 DNAJB4 TGFBI LZTS2 STAT1 GPANK1 SMAD3 MTCH2 BCL2L13 PCDH18 HM13 FRMPD4 PPP1R16B HP1BP3 TP53 ELK3 VPS26A ARHGAP35 PRAF2 NCOA2 CNBP ABCB7 TBXAS1 PON2 ECE1 RAB32 RPS27L FOXK1 RNF220 LMOD1 RBMS2 DNAJC7 SENP2 FAM216A AP3B1 COPE VPS11 MED1 TIMM8A EMILIN1 DDX6 RFTN1 UBR5 ATP5PO PSMB10 SPARC SH3GLB2 SCNM1 DARS1 RB1 SSR4 CRIM1 SDCBP USP9X ARL1 SLC25A1 SFXN3 POLR1C SEC63 MED4 VARS1 ELF4 LRRC8A TAP1 PRDM1 PDXDC1 HSPB6 UTRN SIPA1L2 ITM2C PKD2 PIEZO1 TRPA1 CNP TGFB1I1 CAND1 DNAJB1 WRNIP1 RBMY1F PLOD1 TASOR2 PNMA1 CERS2 PRMT1 CYCS TGFBR2 AGK APOB KASH5 MCRIP1 MYBL1 NFE2L2 YJU2 STT3A FKBP8 PFKP RPL13A STAU1 GRAMD1A PSMC2 PPP2R1A PRKAA1 NCEH1 PTPRK CAPN1 GFPT1 TMX2 ATP2B1 MYBL2 CDC20 COIL WWOX PHLDB2 DMRT3 SEC16A ZNF581 CXCL13 MKRN3 MIPOL1 ZBTB16 SURF4 GNS PDGFRB NDE1 PIP4P2 SPNS1 ACSL3 USP47 KLF7 PSMC5 IGF2R HMOX2 UBE3A RHOT2 ATP5PD FAM90A1 PAK4 MTUS2 SRPK2 P4HA3 NFU1 CCND3 S100A6 CAVIN1 PARVG COPB1 PLEKHA5 MEOX2 UBASH3B SH3BP4 MAP7D1 KPNA4 ANO6 KANK2 TBC1D17 TAF6 GGCX MYC KPNA6 HNRNPK RCAN1 IGF2BP2 VWA8 CTSA S100A16 PAK2 JAKMIP2 PSMB8 GPAA1 RRAS2 KHDRBS2 EAF1 CRX SMCO1 PI4K2A ANXA6 NAGK ABCC4 ITCH TOLLIP DOCK9 SCFD1 CCDC198 PSMA1 SRRM2 DDOST PSMA6 ATL3 TBL2 ENG TNS3 ASPH MBOAT7 NDFIP1 SMC6 AFG3L2 AKAP10 GNPTG KDM1A PDLIM4 ACLY AMFR NSMCE4A FLI1 PDIA3 PSME4 SEC62 GATA6 CEP170 CAPN2 CSPG4 FOSL1 CHRM2 NACA C1orf50 GNPTAB IPO5 PSMA2 STAT3 USF1 TPP1 ELF1 EXOC5 POLE4 ZBED1 XPO1 LDLR PPM1A PCNA TMEM120A COA7 SLFN11 MYB NFKB2 STRN4 TMEM259 FOS RTN4 CRYBG3 VPS35 SEPTIN9 ZC2HC1C PIGS SDF4 NDEL1 TNFRSF10B FARS2 RAB18 MTMR3 HSPA4 NCOA3 RBL1 RPS6KA3 GSTA4 SLC16A3 SNTB2 GPX8 TFDP2 LMO7 PREB TIMCC PJA2 SPATS2L RARA PSMA7 SLIRP HDLBP OCIAD1 CTBP2 NOTCH2 ABCD1 SNRPB2 INCA1 ERLEC1 ERC1 RINT1 PSMF1 PSMD13 PARD6B STX12 CBY2 NEDD4 QSOX1 RPN2 STOM TMEM87A SMC5 GEM SLC15A4 STAT5A ERGIC1 TRHDE PSME1 ATP13A1 RNPC3 GATAD2B CDK4 SP100 PSMD6 ROPN1 AP2A2 TMEM87B SRPK1 SRPRB NR5A2 TRAFD1 AP2M1 GTPBP10 RPL3 EFEMP2 RTP5 LENG1 NFKB1 GBF1 SFI1 ERLIN2 TAP2 TAX1BP1 BCKDK BCL10 HCCS ERP44 MARCO ZMYND10 ESYT2 CCT6A APOE SGCD L3MBTL3 FZD2 ZNF250 GGT7 ERLIN1 IMPA1 HES1 NTAQ1 KIRREL1 ITPRID2 NSD1 CCT5 CREBBP LNX2 RING1 TAF9 ZNF219 OLA1 GLYR1 MRC2 PPP1R13B ENDOD1 ESRRG SLC12A8 CEP70 SCYL1 SP3 DYNC1H1 REL SRP9 MAP4K4 ATP13A3 PSMB3 SGPL1 GLYCTK SQOR TRIM32 TMEM214 KPNB1 TMEM35A MBIP SRP19 ADAM9 STUB1 HSD17B12 PAF1 SPPL2B BAG5 CLEC7A SLC4A2 ALG5 INO80B GPRC5B LAMTOR3 STAT4 SLC3A2 DNAJA3 MID2 SLC35E1 HDAC7 ATAD1 MORN3 PTDSS2 RBMX PGRMC2 ADAM10 WDR5 NUMBL RABL3 ABHD12 DNAJB2 HDAC4 MTCL2 PGRMC1 TRAM1 CHPF MFAP1 ITFG1 AAK1 RELB AMOTL2 MRFAP1L1 E2F2 RORA PIGT EGR1 SLC12A4 IGF2BP1 PPP6R3 FOSL2 CCPG1 NOTCH3 CLK2 STOML2 DNAJA1 ATAD3A P4HA1 RAP1A GYS1 HSFY1 TOR1AIP2 RNH1 WLS ZBTB25 AXL CALCOCO2 NECAB2 COMT NFYB SIDT2 EMD NDC80 ATP5F1C TBC1D19 MAVS WWP2 RFC5 SLC27A4 RAB34 PSMC3 PSMD1 NATD1 TSPY1 MMP14 BSG ZW10 PSME3 CTCF FAM124A EEF1B2 HBP1 TEAD2 BIK MAP2K3 UBE2I MAP3K11 ENPP1 ETS1 TAF4 SNX19 EPN1 TOR4A BYSL UACA C1D BEND7 PRKAA2 KPNA3 SEC61B MGST1 LGALS14 EHF TLE5 SPAG5 CDS2 EGR2 PLPP6 STRN EPRS1 SNX3 MICAL2 MAZ AIFM1 NFIB RAB5C CAPN3 TRPM4 SLC44A2 LEF1 CDK2 IFRD2 NDUFS1 CCT3 TAF6L PSMA4 CLU FATE1 USHBP1 STAMBPL1 POP7 IHO1 FBXW7 ARHGDIA PBXIP1 CA1 SLC1A5 TCHP ICAM1 TMPO HSD17B4 MPZL1 DNAJB5 C1orf94 CGRRF1 USP7 HPCAL4 EP300 RPL21 MYOF CREB3 USP2 IRF1 YIPF3 NOXA1 PCYOX1 DNAJC16 LRP12 ATF3 RACGAP1 DPP9 CTTNBP2NL TFCP2 NEDD4L HSPBP1 STT3B FASN RRBP1 SOX11 CARD9 NFKBID MXRA8 SNX17 TFAP2A TP73 GALNT1 POLR3GL POGZ PSMB1 NUTM1 PRTFDC1 CEBPB MAP4 PTBP1 COPB2 SORT1 EXOC8 SEC11A LYPLAL1 CEP44 LAMP1 TSPYL1 GPRASP2 DPM1 CEP57L1 FAM161A DVL2 RMDN3 OPTN GOLGA2 BCAS2 AP2A1 E2F5 CD248 UBL4A TMEM158 PRIM2 NUP50 TXNDC5 HSPA4L MAGEA1 PRPF31 ATRX SCLT1 CCNE1 VPS39 ARL16 RPL35 PSMB4 GLRB PDIA4 CREBL2 KIF23 EGFR TFAP4 COL6A3 MLST8 BIN3 SP1 ROBO1 PARP9 CCHCR1 IP6K2 TFAP2C RAB3IP RPL9 TRIM38 E2F4 ETV4 GJA1 SIK1 PEF1 CCDC14 BMAL1 PSMD7 DNAJB6 ZBTB35 LAS1L PIGO ITGB1 UTP14C ZHX2 JUN DIP2B ATP5MK MAFF CNTNAP1 TRAF4 TSR2 RANBP2 PEX14 RPS24 IGF2BP3 CDCP1 MAGED1 MAML1 FZD6 SP4 UGGT2 SGTA COPG2 CBX5 WFS1 MCM7 PIGU SAP30BP MOGS NSMCE2 LNPK TMEM59 LAMTOR1 TEAD4 IMMT PSMB2 BAX DDX55 LOX PSMA5 CD44 ABCC1 RBM4 CCNA2 PHC2 SARS2 CEP126 SGCB S100A13 TMEM43 ZC3H18 CCNDBP1 SPTLC1 PRDX3 RHOT1 E2F3 BCL6 P4HA2 GPAT4 ZBED8L GPD2 NFIA FADS2 NFE2L3 TFG TNPO1 TECR CAP2 JAK1 PSMB5 RELA EHD2 KIAA2013 SCCPDH CAV1 UVSSA LNX1 FUBP3 YBX3 CD160 PDLIM7 LRPPRC FAM8A1 LMO2 CAPZB ENY2 UPF1 ATP11C TM9SF3 TFRC ATP2B4 PDCD6IP ZNF207 ISCU PSMD3 YME1L1 BAK1 TSTD2 CCDC33 ERG PRKAB2 NAALADL2 ZGPAT NEFL FHL2 MAX VTA1 GALNT5 RUNX1 DEUP1 NRF1 ABCF1 GARIN6 PIGK E2F1 IKZF3 SYT16 BAG2 FNDC3B ANXA5 KCMF1 TFIP11 TUBA3E VAMP7 EPHB2 SLC38A10 SHTN1 F2R HNRNPH2 TACC1 AKAP12 SFN TRPT1 CREB5 ZNF408 CREB3L1 RASD1 PSMA3 RNF126 DAXX TIMM50 TRAF1 GCN1 FAT1 ZNF410 ANKRD13A MRPL12 CATSPER1 ACBD3 AP2B1 L3MBTL2 SLC2A1 IWS1 CLPTM1 ATP2A2 DNAJC11 GABPB1 IKBIP BACH1 TMEM126A CDC23 ZNF281 PTPN1 ATXN2 ATP2C1 HOMER3 KRTAP13-1 RCN2 CIRSR CCDC120 ZNF417 ZRANB2 DOCK11 POLM STRIP1 PSMD11 CEP76 HGS USH1C PGAM5 PSMC4 IL6ST PDLIM5 RBL2 RSRC2 PSMB6 BANP MRPL53 CTNND1 TMX3 HSD17B14 STAT2 KLHL12 ATP1A1 FAM111A SEC22B CPT1A TFDP1 CSRP2 MRPS6 PNPLA6 ZBTB14 ZYX RPS13 PPM1G UBAC2 MFGE8 RUVBL2 CCNG2 MLEC LRRC59 RPS25 RBPJ SLAIN2 PHB2 PBK PLD3 ESYT1 CTNNA1 GABPB2 PPFIA1 CA8 CDKAL1 P4HB RIMS3 PPM1B POU2F2 LEMD3 ABCA1 SRPRA BAG3 TMEM33 FAM50B AKAP8L GADD45GIP1 C14orf93 CAVIN3 KPNA2 AHCYL1 PITPNM3 TBC1D7 PRKAR1A TMEM165 CTSB FAF2 ATP5PF PSMD12 LRP10 KHDRBS1 PIN4 ABCD3 MDFI PTPN14 GMCL1 SLC27A1 ADGRA2 PTK7 SSX2IP ISG15 SIAH1 CLCN7 TBC1D15 PSMD4 PSMD14 OTX1 COPA ZER1 ATP9A THRA PATZ1 PPP1R18 PTPN21 LMO3 LGALS3BP STRN3 MCM3 GAS6 SLC39A6 PDE4DIP SCN9A SVIL PLXNB2 RRAS GLB1 JUNB RETREG3 TTC12 ACSL4 CDKN1A BAG6 MYOZ1 RBPMS SDCBP2 TRIM27 UBR4 DDX24 KDSR TM9SF1 DTX3L CANX MRPL43 MAGED2 NFYA E2F6 DHCR24 PSMC6 OBI1 UBQLN1 ITGB3 TIMM13 NAT14 EXPH5

Column: NIHMS383718-supplement-4.xlsx-Y2H_dataset-Human_Gene_Symbol
Caption: 454 binary interactions involving 53 viral proteins and 307 human proteins (Fig. 1c and **Supplementary Table 2**)
Genes (305): LMO2 CTBP2 ERG SSX2IP NEFL CREB3 TXNDC5 BCAS2 COPB1 LZTS2 ZNF250 LYPLAL1 SRP19 PPP1R13B HSD17B14 TIMCC NOXA1 NECAB2 L3MBTL3 LAS1L RNPC3 SGTA CCDC14 UBQLN1 DMRT3 CEP57L1 CIRSR IMPA1 LENG1 TFAP2A ZBTB25 NFU1 FARS2 CDC23 PBK SDCBP USH1C C1D SYT16 SIAH1 KHDRBS2 OPTN UBE2I PEF1 SFI1 CEP126 MARCO GADD45GIP1 JAKMIP2 CDC20 UVSSA ROPN1 POLE4 MIPOL1 KPNA6 SIPA1L2 PSME3 MTUS2 THRA FAM50B DNAJA3 MYOZ1 ZBTB16 NDC80 HNRNPH2 EXOC5 PAK2 TTC12 RPL9 ZNF408 PTBP1 CCDC33 TLE5 REL SP100 PARD6B LNX2 HDAC4 CNBP CATSPER1 ZBED1 TP73 DEUP1 FUBP3 PHC2 POLR1C MKRN3 RFC5 PRIM2 GOLGA2 SCNM1 GTPBP10 POLR3GL GMCL1 MAGEA1 RBM4 BANP NAALADL2 RING1 GARIN6 MEOX2 LAMTOR3 MED4 INO80B C1orf50 BIK CCDC198 IFRD2 MLST8 DVL2 SLC12A8 MDFI RBPJ CEP70 PSMB10 WDR5 MFAP1 BCL6 MCM7 HNRNPK BYSL USF1 MED1 TEAD4 POU2F2 SFN RTP5 PDE4DIP L3MBTL2 CCT3 CA1 RSRC2 RIMS3 PIN4 NFKBID TAF9 IHO1 BCL2L13 TRAF1 SIK1 CLK2 EMILIN1 GPANK1 YBX3 CXCL13 RPS27L TBC1D19 RBPMS GPRASP2 TRIM27 ISCU RASD1 MAX BEND7 DDX55 IP6K2 ZNF410 TFG CCNDBP1 GSTA4 ENY2 SCYL1 ZC2HC1C USHBP1 PNMA1 COIL HGS CARD9 C14orf93 MRPL12 IKZF3 CCHCR1 GABPB2 NUTM1 BIN3 CCDC120 ELF1 PSMB2 PPP1R16B RINT1 TASOR2 MORN3 MRPS6 PARVG RCAN1 RELA RBMX LMO3 RAB3IP ERLIN1 PSMF1 PRKAA2 TSPY1 PPP1R18 FAM161A SDCBP2 SLC39A6 CAP2 KLHL12 HSFY1 SCLT1 RACGAP1 NRF1 CCNG2 PAK4 MRPL43 FOSL2 MRFAP1L1 HPCAL4 KPNA3 TRAF4 CEP44 CRX NUMBL SRPK2 TAX1BP1 MID2 FAM216A LGALS14 RPS25 TFIP11 TBC1D7 FBXL18 ZNF207 AHCYL1 OTX1 CEP76 KASH5 TFAP4 AP2B1 TEAD2 ARL16 SENP2 SNRPB2 SMCO1 GLYCTK CA8 TFCP2 GLYR1 CLEC7A YJU2 FAM124A ZNF417 RBMY1F ZNF581 MAP2K3 MAGED1 HDAC7 TSTD2 EXPH5 PRKAB2 KRTAP13-1 UTP14C NTAQ1 AMOTL2 ZC3H18 NATD1 KDM1A ZGPAT TAF6L MRPL53 FRMPD4 INCA1 TP53 PRTFDC1 RARA LNX1 TCHP SAP30BP EXOC8 BCL10 ZBTB35 C1orf94 CALCOCO2 FAM90A1 PRPF31 GATAD2B CD160 ESRRG ZMYND10 GYS1 CBY2 POLM PRKAA1 FATE1 WWP2 ZBED8L SPAG5 TUBA3E USP2 POP7 EAF1 POGZ SH3GLB2 STAMBPL1 CAPN3 MBIP ITGB3 HOMER3 CYCS GEM OLA1 BAK1 TSR2 AKAP10

Column: NIHMS383718-supplement-13.xlsx-Polyphen_score-HGNC_symbol
Caption: of the top ranked SM candidates for overlap with CC genes (Fig. 4c and **Supplementary Table 11**)
Genes (935): TFAM H2AJ CD53 PLCD4 PAX3 LGALS9B NTRK3 STARD3NL FNDC4 ELAVL2 TPK1 BCL2L15 REEP5 KLHL6 CLEC4C DCTPP1 TCEAL7 CNP APCS EIF4A3 SLITRK3 H2BC17 KCTD14 ACVR1 YBEY SMARCB1 MRPL40 EPHX1 ADGRB3 NME1-NME2 MAN1A1 MYL4 PTK6 C3orf22 INSIG2 GABRG1 DIRAS1 PIK3AP1 SPACA1 OR12D2 LYZ ATP6V1C2 PRKRIP1 OR9G4 RAB10 SPRYD4 TMEM177 HRAS ANKRD29 OPN5 RGS5 MICOS10 DTD1 TSPAN31 FADS3 RIT2 PANK4 TCF21 KCNE4 REG1A GPR78 OR2T6 NTAQ1 SOX5 GRB2 GYPC NTM KRAS KCNJ1 XRCC6 POFUT2 CCKBR TRMT11 MS4A3 SDC1 GNAT1 SMC1A METTL2A EFEMP1 CNGA3 GPR141 PDGFA IFNA2 RHOXF1 DDIT3 TTR RNF7 LUZP2 IRF6 WDR88 LMX1A NSG1 NLRP5 CRYGS OR13C5 FAM241B SLC24A2 CD3E CA3 PLA2G2E C11orf87 LTF RASSF2 PMCH SPIC ACKR3 PIERCE1 PDCL2 TAS2R8 HTR2C RAB30 OR4C13 PNLIP TMEM91 HOXD10 CA14 ZNF479 ALLC OR4N4 SIGLEC12 METTL9 KRTAP13-1 FBXW7 DUSP1 PADI2 CHRM3 ISX FGB RUFY1 TPH2 C1orf52 PDGFB DEFB114 LATS1 RHOA CXXC4 MBD3 PPDPF RNF25 LGALS12 SEC14L3 CYP7B1 DHRS4 IFI6 CNPY1 WNT2 GNG2 GLO1 PLCXD3 OR12D3 TXNIP KCNA4 FSHB BRINP2 PPTC7 PCSK2 FAM222A LDLRAD4 HDDC3 CFAP418 CHRNA5 FOXB1 CYB5R1 ANG CDKN2B OR8J1 PCDHB7 TNFRSF1A S100A10 PDGFRA POLM OOEP CD38 PPP2R1A GPR132 FAM216B HS6ST3 PDYN DIO1 IMMP2L TMEM61 PSMB6 IL36A CTNND2 OR5AP2 PROK2 MFN1 MED19 SLC35F1 OR14K1 STK38 CD99L2 MEPE TYW3 DPYS NNT ACADSB TUBB3 HPCA COMMD1 RMC1 CETN1 ZNF146 AGTR2 RBM38 CDH10 KRTAP13-2 PIGZ VIM MRPL11 ZNF235 KCNIP1 OR5F1 OR2G6 PRPS1L1 KHDRBS3 RNF115 PLGRKT TMEM243 CPSF2 ZC4H2 MFAP3L CFAP107 NKAPL CNIH4 MRM2 CALM1 MAGEE1 GFRA1 OR8H2 SKP1 UCK2 OR5H2 FTHL17 CIDEC CNTFR CXCL8 BAK1 IRF3 PRPH2 TMEM150C KDELR3 ETNPPL CHMP4C TVP23A SSBP1 CD3G NRAS NXT1 H2AC21 OR5M3 PTPN3 ACTC1 CHLSN EPHB1 ZNF25 ATP5MF TIMM22 AGXT2 CIDEA OR14J1 CDH8 SOWAHC SIGLECL1 CLDN9 CHRNA9 ZNRD2 NBN OR5D16 CSMD3 XCL1 LTO1 LRRTM1 AGA HINT2 NKIRAS2 SERPINA3 CDH6 CCL2 CLDN6 VMO1 NQO2 MMP16 RRAS2 TXNL4B SMDT1 LDHC HOXA1 ASB17 RAB28 GRM8 TRIM54 NEUROD6 GPD1 MAGEB4 GABRB1 ADRA2B ZNF713 MRPS24 KAZALD1 HTR1E CARD18 STYK1 MLH1 GLRA3 CHST9 H2BW1 CALCRL CORO2B OPRD1 C19orf47 DLX6 GRIA2 IGSF11 ZNF14 ZMAT3 OMG GPX7 TAFA2 NT5C3A C4orf33 RAB11B TNFAIP8 TUBA4B KCNE3 RXRA B3GNT4 GPRC5D KLF15 MNDA SAP30L KRT72 RGS21 BEX1 FAHD1 CLN8 FRS3 GRM1 RAB3B MEF2C RBP5 SMAD1 EDARADD HOXA7 GRID2 GRPR OR8D1 MYL2 CCNA1 MMP8 NAF1 POTED OR5B17 NEUROD1 LECT2 CD79A COXFA4L3 MSMB G6PD COQ3 UQCR11 OR5M10 HTR1F GTF2A2 CERS3 GLYATL2 ACTR3B UQCC2 TMED3 ZNF385B MC2R IFT27 KLKB1 MRPS18B EPHB3 PTPN18 PPP3R2 GH2 BBOX1 GMCL1 LILRA2 H2AC4 PPP1R3A GATC TLR4 DUSP29 TRA2B TPO PLA2G2D TCEAL6 PRTFDC1 YWHAG FUNDC2 GPR82 PEBP4 PLPP1 OTOR P2RY13 CPXCR1 AZIN1 KIF4B IL13 SLC35F6 RABL3 CSN3 CCDC134 FSHR OOSP2 TUBA3C TACR3 MRGPRX3 SLC6A3 GMNN EPB41L3 ETV6 MTCP1 IDNK GINS1 GREM2 CRYBB1 TMEM100 AASS MRPL14 BIK RBBP9 ERBB2 RAC2 FREY1 STAU1 FTH1 GRID1 OSCP1 BLOC1S6 CST9L UNC5B EZHIP S100A2 ZNF488 PCDHB5 HLA-G ACSM2B TMEM126A HCRTR2 CYP11B1 CD63 CLEC4E KIT GHRHR DEFB118 KLF6 RNASE12 CHAD PSG1 RABEPK PSENEN CATSPER3 RAB27B VHLL GABRE CIB2 OR1L8 DMRT3 GAP43 DLG2 SCGB2A2 LPCAT1 CLEC4D SLC16A13 PPM1F KCNA6 TMPRSS15 CDH7 H1-2 RND1 CD5L CLDN15 SLC39A11 SNAP25 CARTPT TAAR6 SPCS3 IRS1 NFE2L2 TMA16 DBI XYLT1 RNASE11 COMMD9 TMEM186 TUBB8 SMARCA4 FGF6 RAC1 SYNJ2BP EPHA7 OR8K1 MOBP TCEAL3 PRDX6 H4C1 SLC31A2 NLRP3 MS4A1 MAGEA1 GHRL ARFGAP1 CLDN11 PRDM9 TP63 ARHGEF38 VOPP1 RBM18 FAM177B IFNL2 ALG10B KCNS3 DNAAF4 HCFC1R1 SPRED2 KLK3 F13A1 FKBPL RALGPS1 SPANXN3 RAB1B GCHFR MED9 MPZL3 DIO3 OR4D5 KRTAP12-3 ATF1 MEOX2 SAMD12 VN1R4 GMPR2 PCDHB13 FSTL5 PSMA4 CHMP1B RAB7A PPIC ACSM5 EYA1 NDUFC2 SLC26A3 CBLN1 DACH2 PENK KHDRBS2 GLI2 HABP4 KRTAP9-8 MOSPD3 SELE RALYL ZKSCAN7 PSTPIP1 OR51I1 GADD45A VSIG4 ANXA8L1 GRIN2B PLA2G12A ID1 GNG13 ADCY1 COPZ2 LRFN5 ZNF70 PROKR2 DUSP9 CCL27 SFRP4 CARD16 FMO5 NF1 FNTB NCR3 LAMTOR1 PRMT8 TRAPPC5 MRPL42 OR4C12 FABP3 CTAG2 NPPA RIMS4 TMBIM6 ZNF582 PTCH1 CST4 SOCS2 CHPT1 AMBN ARL13A FGF12 PRODH2 DCTD HCAR2 RAB26 TFAP2D CASP14 CSNK2B AURKC PEG3 PTEN ZNF345 MED11 PLA2G12B OTULIN DUSP19 ADIPOQ RAB25 MGP PSMD10 COLEC10 CCL24 PGLYRP3 GAMT FXYD2 TAF9 PLAU WIPF2 COL6A2 KLK7 CLSTN2 NDUFS5 RNF125 FRG2 PSMC5 HDAC3 TBX5 LIX1L RAB41 RPS9 CRISPLD1 RNPS1 DECR1 PRKCZ MS4A6A YBX1 ABI3 SOCS1 RAB37 GSTO2 OR5P2 FGF5 IFNA13 SLAMF1 MOB1B TIMP2 CTHRC1 C1QL2 LHFPL7 MYCT1 CIMIP1 STUM H2AC14 GORASP1 FKBP1A LHCGR NDUFV3 CRYAA SPATA6 PPP1R11 CDH17 DKK2 HKDC1 PRAMEF12 FCF1 RHOH PADI3 GPR149 THNSL2 ZBTB25 CASP1 TP53 ZNF500 UBXN2B PTTG1IP RB1 PCLAF AP1S1 BOK RAB5B REG4 CYP26A1 H1-6 TENT5C FAM20B ZNF331 HMGCL NCAM2 WHRN SIRPD MGAT1 GPR55 DNAJA3 CDH9 SLC45A2 NFYB UCMA NDUFB7 NRSN1 NUDT5 GPR174 H2BC21 OR52A1 GIMAP6 EGFR OR2W1 RTP3 RHOC CNTNAP2 TMEM59L KRTAP9-4 HOXC6 OR4C46 SCN3B ALOX5AP H1-4 ZDHHC19 CST9 PTGDR LTV1 OR5D18 TESC CD86 PIK3CA CYP4A11 EDN3 LHFPL4 ATP1B3 KCNIP3 TEKT3 SCML4 OR10T2 TIMM17B IL1RN NACA2 RPS24 FOXJ2 HTR2A FGF23 GABARAPL2 VSTM2L OR51E2 HTR1A CD1C GHRH FMOD GPR19 FRZB DCTN6 ATIC MOGAT3 CLEC9A CAPG AIF1 OR4M2 GSTA5 ANGPT1 PRSS54 CPB2 HAO1 UGT2B4 HAS2 ITIH5 CBLN4 EPHA3 OR6A2 UMOD SYT7 INHBA IL23A YWHAE MRPS22 MTFMT SPTLC2 ADAM29 GDNF FUNDC1 PTN APOD LRRC15 UQCRB H3C1 OR10G7 SERPINA5 ELF1 SHISA3 DIABLO GCLM MAGEA11 NMBR SCGB3A2 CGB5 TBCA KCTD8 C19orf53 CDK1 CTNNB1 PI4K2B ZFP1 F2R OR6N1 CYP27B1 MYH1 CYP2C19 TM2D3 ELP4 TUBA4A ADA HLA-A ANP32A CLPSL1 DCAF12L1 RNASE2 OR6V1 CFAP77 CLDN17 SLC10A1 DUXA TINAG SCTR PAGE2 UTP11 KCND3 LHX9 SRSF1 PDCD2L MT1A PRAF2 RAB27A NETO2 RBP4 KXD1 NEGR1 CLRN2 CDIP1 GARIN6 ZNF200 LIN28B GGTLC1 LRRN3 MGRN1 BOD1 C11orf65 ACTR6 OR5K2 TRIM17 CDCA4 OR8U1 FGFBP2 PNLIPRP3 ARHGDIA PIK3R1 S100Z MMP1 SACK1A C1orf50 ARL4D BABAM1 SDHAF2 ST6GAL2 AFM ZNF823 RAP2C FAM180A POLR2H MRAS RGS18 MRPL23 TRIM10 CMPK1 NLRP4 NPPB H1-1 GABPA PDPN CNTF PAX9 REDIC1 SNAI1 BAMBI IGFBP6 ATG3 GABRA6 LPAR4 CDK4 C19orf73 DUSP28 AP3S1 CYP4A22 POU3F4 HSPA2 MS4A15 CHMP4B RNASE13 RPL10 ROR2 MOGAT2 S1PR3 MAS1L DDX3X SERPINB4 MS4A2 TRMT112 MUSK KLRD1 LNP1 COL25A1 CHRM2 ROPN1 TAS2R16 ITK CES3 UBE2I POLR1C BIRC5 WNT7A ZNF746 SLCO1C1 ZNF785 CDKN2A OR2W3 GSS ITLN1 MANEA FZD7 CHIC2 IQCF3 BSX RMI2
